Paper: PMC12143341 (part 8 of 8)
Gene lists read by software from the paper's tables and supplementary files (Rummagene). Names were converted to human gene symbols, whatever the organism studied; row order is not kept.

Column: mmc5.xlsx-1_cNMF_Programs-Unnamed_12
Genes (199): TNFSF9, FABP5, SLC20A1, GNA15, CCDC117, BPGM, TRIM26, SERTAD1, UBE2B, HYPK, SUGT1, CCT2, EIF5, DDIT3, EIF4A3, ZFAND2A, CCT6A, HSPB1, TSC22D1, SNX3, ANXA1, PGF, BCAS2, KLF10, GADD45B, IFRD1, MBOAT7, CDKN2C, STIP1, ACTRT3, NUDT4, PLK2, DOK2, HSPD1, CCT3, E2F7, CTNNAL1, EGR1, HSD17B7, HSPE1, ZC3H12A, RASGEF1B, TCP1, HIBCH, IL24, MYLIP, DNTTIP2, RRAD, PHLDA1, HES4, TNFSF14, DUSP1, FAM13A, PHLDA2, CCT4, ATF3, IER5L, G0S2, KLF2, GEM, JMJD6, HSPA4, TNF, CLK1, CHRNA5, AHSA1, HSP90AA1, DNAJB4, HSPA1B, CDKN1A, CCL20, PTGES3, ARG2, TAF7, HSP90AB1, SOD2, HMOX1, NOP58, WEE1, STX11, SQSTM1, PNP, CACYBP, SERPINH1, UBB, SAT1, UBE2S, NFKBIE, HSPA2, C17orf67, IRF1, GADD45G, ABHD3, LDLR, PPP1R15A, HMGCS1, PPP1R2, DBP, PROK2, H3-3B, DNAJA4, TUBA1A, TRIB1, HSPH1, USPL1, MUC12, BCL10, SRSF3, SGK1, PPID, RASL11A, HSPA1L, DNAJB1, HSPA6, SOD1, TRA2B, IL23A, RHBDD2, CDC42EP3, MOB3A, DEDD2, FOSB, NMB, HSPA8, DNAJB6, CKS2, MID1IP1, ST13, TSPYL2, BAG3, HSPA1A, GADD45A, NEU1, ICAM1, RGS2, CLEC2B, FKBP4, ULBP2, NKRF, NABP1, TAGAP, HSPA5, FXR1, PRRG4, TUBB4B, ID3, PRDX1, IFNG, PTPRCAP, ID2, TIFA, IER5, MRPL18, UBC, SNAP23, NR4A1, DYNLL1, RHOB, RGS16, PTTG1, NAF1, LRIF1, FTL, EIF4A2, DNAJA1, GLA, CSF1, MBNL2, PLIN2, NUDC, TNFAIP8, ANKRD37, SACK1D, CD83, CYCS, TUBB2A, MXD1, PMAIP1, H2AX, MORF4L2, CHAC1, BTG3, GMNN, HNRNPU, SRSF7, RND1, TUBA1C, CD70, JUN, CHORDC1, DUSP5, MAP1LC3B, IER3, PTP4A1, ULBP1, SLBP, RAB30, AZIN1, GPN1

Column: mmc5.xlsx-1_cNMF_Programs-Unnamed_13
Genes (197): HNRNPA1L2, TNFRSF25, EIF3J, SUMO1, S100A6, RANGAP1, CMSS1, JTB, CACYBP, GPAT3, IL2RG, SLC1A4, BLM, SQSTM1, HLA-B, ISCU, CHST7, CYSTM1, AHRR, CD7, NBEAL1, NINJ1, ARL6IP5, FTH1, TMPRSS3, CAMK4, TMEM50A, CHORDC1, ST13, NTRK2, PDCD4, FLNA, DCP1B, CTSH, PTGES3, TXN, RALA, CCT3, YBX1, JAML, ASF1A, PRDX1, FKBP1C, P4HA2, NACA2, CNIH1, SNRPE, EIF5A, PDE4DIP, GLO1, GDE1, GRSF1, SF3B4, HLA-G, LGALS1, HDLBP, TIGIT, ADRM1, BATF3, CNBP, GPR68, ZNF90, PGAM1, IL9R, PKIG, MT1G, CDK6, MRPL34, GNA15, NDUFS5, YARS1, EPAS1, OAZ1, PCBP2, PGK1, IFITM3, TPI1, NCDN, GNG4, PSMA7, HSP90AB1, SH2D2A, FURIN, EIF5AL1, SEC11C, TGIF1, ITPR1, YIPF3, STIP1, KIAA0319L, C14orf119, BIRC3, GGA2, SOX4, IFNAR2, TNFRSF18, TYMP, PDE4A, LRRN3, PKIA, ALDOA, STAT5A, NDUFAB1, SPOCK2, SDF4, SUPT4H1, GAPDH, CD2, SPSB3, SEC61G, WIPF1, PPIA, MT1A, TMSB4X, HINT1, TANK, TRAT1, ANXA5, RAN, MRPS6, PABPC1, BCAT1, CCT6A, H2AZ2, MT1M, GPX4, PIM1, SLC3A2, ARPC1A, GNLY, MAT2B, DNAJB6, MSC, SOD1, G3BP1, LGALS3, TGFB1, DYNLL1, TNFRSF4, RNF144B, SNRPG, NFKB2, CDC42SE2, MT1F, ATP6V0B, MT1E, CD6, CLEC2D, ENO1, PRKAR1A, SEC11A, HNRNPC, HLA-C, S100A10, SEC61B, CLDND1, LDHA, LPXN, SLA2, GIMAP7, PRR5L, FES, MOB2, CDC37, TIFA, TRMT112, JAK1, HNRNPUL1, MFHAS1, CDK2AP2, MT1X, FKBP4, CD59, MRFAP1L1, ZC3H11A, PKM, H3-5, RARG, ZC3H12D, YY1, ZBED2, GGPS1, AHI1, TMED2, RHBDF2, TUFM, CPOX, BHLHE40, AHSA1, MT2A, ANXA2, HTATIP2, ZDHHC16, S100A11, TNIP1, NMB, ARL3

Column: mmc5.xlsx-3_Recon2_Metabolic_Genes-Unnamed_2; mmc5.xlsx-3_Recon2_Metabolic_Genes-Unnamed_3
Genes (1193): ATP6V1H, POMP, STS, ASL, COMT, SLC19A2, EXT2, SLC27A4, MOGS, CYC1, GLUL, ATP6V1E2, IVD, AGPAT4, ST8SIA1, AK1, PLOD2, MPST, B4GALT2, CS, DGKH, GSTM1, ACY3, SLC5A2, PYGB, KDSR, AASS, MAOA, PAICS, SLC14A1, ALG10, ACO2, NDUFS6, GCNT2, CDO1, GALNT11, PDE3B, ACAD8, LDHA, SLC35A1, SLC20A1, PANK1, CHST7, KMT5A, HCST, SPCS1, PRDX3, GPAT2, KL, HIRIP3, ASS1, PDE4A, SLC25A10, MTMR1, AMPD3, AKR7A2, GMPR2, LRP1, PIK3C3, SLC4A4, PDE6D, AGL, RWDD2A, RDH14, UGDH, NUDT5, AMACR, GAD1, PTDSS2, PDXK, CMPK1, COX8A, NDUFV2, B3GNT2, SLC35B4, SLC17A5, ACP6, ACAA2, CYP2D6, CD38, ATIC, SLC1A5, SAT1, PIK3CD, ACY1, EXTL2, PEPD, ACSS2, DNMT3A, BLVRA, TXNRD2, SETDB2, FBP1, HMOX2, DPYS, GOT1, PCBD1, SMPD2, INPP5D, TMEM91, SULT1A3, NDUFS4, PDE4D, CROT, ALDH2, SLC38A2, PMVK, ALG2, NSDHL, HSD17B1, RBP1, PEMT, SETD7, PDE2A, ADHFE1, MDH1, ACP5, HMOX1, P4HA1, ALOX15, SGPP2, ETNK1, PAFAH1B1, NLN, GBE1, HADHA, ENPP3, CP, PGD, HAL, PIK3CB, ST3GAL5, ALG5, DNMT3B, SLC38A1, MAN2A2, TCIRG1, CSGALNACT1, NDUFA10, SLC7A5, NME2, AMN, GPI, RDH11, ACSL5, ST6GAL1, NDUFA9, SLC6A12, ADCY6, PLD1, TKT, HSD3B7, SLC22A5, HSD17B7, ABCA1, ACSL4, CLYBL, CPT1A, DGKG, SERPINA1, SLC25A11, SULT2B1, AMDHD1, SLC35A3, FDFT1, CYP27B1, CYB5D1, APRT, ATP1A4, SDHD, SLC4A10, GALNT2, ATP1B3, ATP10A, LRAT, SLC16A1, SRD5A1, OAT, ST6GALNAC5, MTHFR, C1GALT1, SMS, CHKA, COASY, GPX3, CA13, NDUFA1, A4GALT, CYP7B1, SLC26A1, DPM2, PHGDH, UQCR10, PDE8A, EPHX2, NDUFB5, BSG, IDH3G, CYP46A1, MGAT4B, TST, ADCY1, DCTPP1, ALOX5, RDH10, SLC26A6, PIPOX, COX7B, SLC1A1, IDI1, BCKDHA, COXFA4, HAS3, PANK4, ETNK2, SRM, MAN2C1, EBP, KYNU, GNPDA1, UCKL1, ITPKC, SC5D, ACADM, PDHB, CMPK2, ATP2B4, SDHA, ENTPD4, NUDT9, SLC25A3, GAPDH, DBH, ACOX1, UROS, MTHFD2, SLC18A2, MPO, PECR, PCK2, NME4, CHPT1, ATP6V1G2, PYGM, GNPDA2, FUCA2, ADK, TBXAS1, UROD, SLC26A11, ETFDH, SLC13A3, SEC11C, IDH2, TRDMT1, LOXL2, ACYP2, SEPHS2, PPCS, XYLB, ATP6V0D1, APOA1, PLCXD2, PGAM2, ALDH3A2, ENPP2, UPP1, MMUT, AMT, IMPDH2, CH25H, SLC25A6, AHCYL1, PDHX, GCK, COQ3, FASN, MIOX, NOS3, ACSM1, DGKE, FH, GPAM, SUOX, CYB5R3, ATP6V1B2, SLC25A5, ALG6, DHCR7, TK2, PIGF, B3GAT2, PIGG, CDS1, SLC9A8, PIGK, ACOT2, BCAT1, MCCC2, FUCA1, CA5B, ENTPD1, CINP, ADCY7, SLC37A4, SETDB1, ADCY3, IDO1, GNMT, CYP2S1, DGKZ, RFK, ATP6V1C1, CYP1B1, IP6K1, SLC7A11, SLC9A5, GLUD2, NAPRT, PCCA, CDIPT, ABCD1, EXT1, HIBCH, ACAT1, DHFR, AGPAT3, ALAS1, PDE8B, HS6ST1, ACSL3, PHEX, SLC35C1, ALDH4A1, NDUFA13, APOC2, GNE, PLCH2, B3GALT6, GALNS, CPOX, PDE6B, PDHA1, DEGS2, KMO, SLC2A14, GMPPB, ACACB, CBR1, NMNAT3, HKDC1, ACAT2, HSD11B2, XYLT2, ETFA, TMLHE, GCNT4, SPCS2, NDUFB10, DLST, MAN1C1, CYBRD1, GCNT1, GYG1, CHKB, PI4K2A, HSD17B10, INPP5B, MBOAT2, ADO, EHMT2, ANAPC11, PIGX, GAA, SLC35D1, SLC6A8, NUDT2, PFKM, PFAS, SCARB1, PGAP1, GPAA1, SGPP1, ABCC2, PTGR3, UGT8, CHSY1, SLC16A10, BCAT2, GUSB, TXN2, ACAA1, CHST2, GLRX2, SLC11A2, GALNT3, HDC, GLCE, TFRC, SLC5A10, SEC11A, UAP1, DGKA, COMTD1, TXN, GLRX, AGPS, PPA1, PPA2, GPT, PIK3C2B, HADH, CYP2F1, BTD, PCYT2, SLC16A8, P4HA2, KMT2C, HSD11B1, GANC, MCEE, GART, PIGA, QTGAL, DGKI, ATP2B1, PIGS, AUH, PIGO, GNPNAT1, LIPA, AKR1B1, SORD, ATP6V0A1, NAGK, CBR3, NT5M, HIBADH, HMGCL, GALNT4, TM7SF2, TPI1, AHCYL2, NDUFS5, LIPC, SAT2, NAGLU, SLC37A1, DCXR, AFMID, SGMS1, CPT1C, ECI2, IMPA2, DGKQ, ALG3, PIGQ, PIK3R2, SUV39H2, SLC7A6, ATP6V1F, GGT1, MDH2, CNDP2, MAN2A1, ATP6V0C, CERK, PGP, ATP1B2, PTGES2, COX5B, NNMT, CHST11, PCBD2, NDUFS7, PRDX1, MAN1B1, SLC52A1, GALNT10, PDE9A, HACL1, PLD2, SPHK2, CTPS2, CRAT, CAT, PTGIS, TPK1, ACOT1, SLC29A1, SLC40A1, GOT2, STARD3, FTL, ASRGL1, CSGALNACT2, PTGS1, MGST1, MAN2B1, HAGHL, PIP4K2C, DPYSL2, DMGDH, CHSY3, SLCO2B1, TXNRD3, SLC7A1, PLCG1, PSAT1, UQCR11, RENBP, EHMT1, ENO1, PI4KA, GLO1, MGAT2, ACSL6, ASAH1, NDUFA7, SGSH, ACSL1, FCSK, SLC25A16, SUV39H1, SLC27A1, CANT1, ALG8, ASMT, ATP6V1E1, GPD2, HPGDS, TKTL1, MAT2B, SLC43A1, PIGB, SLC25A17, SLC12A6, HMBS, FPGT, PIGV, ABCC1, SLC3A1, NDST2, NDUFB1, SLC2A6, PCCB, QPRT, ALAD, PIKFYVE, AK4, SLC25A1, AMD1, DDOST, PIK3R1, PTS, SLC6A6, DBT, TGDS, PAFAH1B3, ST3GAL3, SULT1A2, UMPS, ABCD3, NDUFB3, HMGCS1, ST6GALNAC6, ENTPD2, B4GALNT1, PRDX6, GMPS, ARSB, SEPHS1, NDUFA2, UPB1, GNPAT, GLDC, G6PD, PTEN, PLCL1, PFKP, PSPH, SYNJ1, ME2, GGH, NAMPT, ISYNA1, P4HB, B4GALT1, GCLC, NDUFS2, ALOX12B, DPYD, CES2, FPGS, THNSL1, GGT5, MTHFD1L, OPLAH, LSS, THTPA, RDH5, MTMR2, SLC4A2, PFKL, CHDH, CTSA, NUDT12, UQCRFS1, SLC25A14, PDE4B, SLC9A7, FDPS, SLC52A2, ETFB, ECHDC2, EPHX1, OCRL, PAPSS2, LIPG, NDUFB2, COX4I1, COQ6, SLC19A1, SLC25A4, NDUFS1, GPX4, HK2, SLC4A8, PIK3C2A, UAP1L1, CHPF2, SHMT2, APOE, GBGT1, ME3, IMPDH1, CYB5R2, SLC6A9, PLPP2, EHHADH, AKR1A1, PAFAH2, GALK2, SLC35B2, ST6GALNAC2, GCAT, ST3GAL1, CDA, MGST2, RRM2B, COX6A1, MCAT, AOC3, SLC24A1, AK3, FADS1, B3GNT4, BPGM, PYCR2, NDUFB9, FAH, VNN2, ABCC5, MGAT5, PLOD1, CHST14, SLC4A7, CHIT1, CHST1, DOLPP1, DERA, PNPLA4, PLA2G12A, SLC12A7, ABCC4, NDUFB11, GK, SLC12A2, IDH1, FADS2, CYP24A1, ODC1, MDH1B, ME1, ESD, B3GAT1, COQ2, HAAO, NDUFC1, PAFAH1B2, SLC2A9, ACADVL, DHRS4, ELOVL4, AGMAT, ITPKB, PTPMT1, ARSA, DGAT2, SLC35A2, CHST12, CYP27A1, PYCR1, NMRK1, PHYH, ACAD10, PDE6G, GMPPA, ALDOC, NDUFA6, ARG2, GATM, PIK3CA, GPAT4, SPCS3, GALC, CUBN, PGS1, HADHB, COX6B1, PANK2, ITPKA, SPTLC1, SLC2A8, SLC12A4, PIK3CG, DPM3, SLC2A3, PGM1, NAGS, DCK, GGPS1, SDHB, PIGT, DOT1L, FLAD1, CYP2J2, ENO2, IDH3B, SLC5A6, SULT1A1, PNP, PIP5K1A, SQLE, HEXA, ELOVL5, IPMK, ATP8A1, PLCE1, PIK3R5, SLC2A1, B4GALT7, NEU1, TPP1, AGPAT5, HS3ST3A1, IDUA, PIGL, CA2, B3GALT4, HSD17B4, SLC29A3, DLD, NNT, MTHFD2L, GYS1, PTGES3, ACE, ADCY9, GUK1, HLCS, PIGP, MAN1A2, HSD17B2, IMPA1, SLC36A4, SLC26A2, SLC25A27, FMO4, PISD, PLA2G6, PIP4K2A, FTH1, MGST3, CARNS1, RRM2, OGDH, ECI1, SLC1A4, B3GALNT1, MCCC1, ALG1, PIGC, ST3GAL4, NADSYN1, PAPSS1, MMAA, PPOX, B4GALT5, GLS2, DPM1, SLC33A1, SYNJ2, PPAT, ATP6V1G1, PPT2, NIT2, PCYT1A, PHOSPHO1, SOAT1, PLPP1, SLC15A4, UXS1, GAMT, SLCO3A1, ABAT, PRPS2, NDUFC2, PAOX, NDUFS8, NDST1, DHCR24, ATP6V0B, DBI, FTCD, ECHS1, GFUS, ACO1, ENO3, ACHE, NADK, ACP1, GLYCTK, PIP5K1B, CERT1, NDUFS3, NT5C, ELOVL1, NDUFAB1, INPP4A, DGAT1, PIGM, SLC27A2, PGLS, CPA5, B3GNT5, SLC7A8, GNS, B4GAT1, TXNRD1, EXTL3, MGLL, DECR2, AZIN2, DLAT, SLC27A5, AK2, AGPAT1, XYLT1, LHPP, INPP5A, INPP5E, LCAT, CYP3A5, ACAD11, COX5A, NEU4, HPRT1, ELOVL6, ADSS1, PRPS1, PNPO, B3GNT7, B3GNT8, MTR, TYMS, SMPD1, ACYP1, MVD, AHCY, PLOD3, TK1, PGK1, COX7A2, ACSS1, ADSL, GALNT7, ENGASE, MPI, SLC27A3, IDH3A, GCDH, ADA, SLC11A1, ALDH5A1, AASDHPPT, ST3GAL2, GALNT1, SCP2, ATP1A3, GSR, HS3ST3B1, SUCLA2, QDPR, GSS, UCP3, KHK, UCK2, LDHB, SLC25A20, NMNAT1, GPX7, SLC22A4, NDUFB7, PDE7B, GCH1, PDE1B, HS2ST1, ALDH6A1, RDH13, PC, GGT7, MTHFS, INPP4B, ITPA, SLC3A2, PPT1, HSD17B8, ATP1B1, NANP, CTPS1, UST, SPTLC2, PMM2, PLCG2, ALG12, FECH, SLC9A1, GRHPR, NDUFA12, IREB2, PIGU, HYAL3, SLC17A3, GALE, SLC25A22, SCLY, PI4KB, PLCD3, CPT2, CTH, UCP2, SHMT1, NDUFV3, SLC5A5, SLC28A3, CYB5R1, ATP6V0A2, ATP6V1A, ADH5, LTC4S, HEXB, GALNT12, B4GALT3, G6PC3, UQCRH, OXSM, MECR, AACS, PANK3, MLYCD, DUT, AGA, MTHFD1, ALDH1B1, LAP3, ATP6V1C2, MANBA, SLC4A5, MIA3, ATP6V1D, PLCD1, PIK3R3, ACP2, GALK1, DAD1, MVK, SDSL, MAT2A, GSTK1, NME7, SPR, ADSS2, CAD, MANSC1, FMO5, ALDH9A1, SCD, UCK1, AK5, DGKD, SLC23A2, ACOX3, SDS, UQCRB, SOD1, PGM3, SUCLG2, NANS, MAN1A1, PIGZ, SMPD3, FLVCR1, SLC29A2, PDE7A, UQCRC1, NME1, ACLY, PIP5K1C, ABCD2, SARDH, SLC16A3, CSAD, SUCLG1, ATP6V0E1, DHODH, UEVLD, NAGA, ENTPD5, INPP1, GLUD1, PGAM1, SMPD4, INPPL1, DNMT1, PTGDS, GPD1, HNMT, SLC25A13, NME3, B4GALT6, CNP, CMAS, SGPL1, ACOT4, GPT2, DECR1, SLC25A19, CEPT1, SLC20A2, NAA10, SLC6A20, PGM2, RFT1, HS3ST1, GALT, PFKFB3, AGPAT2, ALDH1A2, PMM1, CRLS1, DEGS1, NDUFA5, IP6K2, BCKDHB, GGCT, PFKFB2, PDE5A, RRM1, HMGCR, CDS2, OXCT2, SPHK1, TYMP, PIGH, COX7C, AMY2B, FUT8, ST6GALNAC3, SLC30A1, NME6, DCTD, SLC36A1, GPAT3, DTYMK, SLC2A13, SLC35D2, ECH1, OXCT1, BPNT1, CA12, NDUFB6, GMDS, PPCDC, NDUFA8, NT5C3A, PLCB3, ALDH18A1, GBA1, UQCRC2, NDUFB4, PFKFB4, GLS, ATP1A1, SCD5, SLC25A26, BDH1, CHST3, SLC12A5, GLB1, AMDHD2, ASNS, CA9, SLC7A7, MOXD1, LDHD, MTMR3, LTA4H, UGP2, SLC25A15, CHPF, SLC46A1, SLC8A1, ST6GALNAC1, PRDX2, SLC16A7, GCSH, GFPT1, SLC43A2, HAGH, ACSBG1, COQ7, CYP51A1, PTDSS1, DGUOK, SDHC, APOC1, CKB, MSMO1, BLVRB, CYP4F22, ALDOA, ADCY4, GALNT6, PLCB2, DPAGT1, NDUFA11, AKR1C1, NT5C2, IDS, ACAD9, NDUFV1, UGCG, SLC15A2, SLC25A12, MGAT1, ABCC11, PLCB1, ENTPD6, NDUFA3, NDUFB8, AMPD2, NPR2, GFPT2, ACOT8, GCLM, GMPR, SLCO4A1, MGAT4A, HK1, PKM, SLC6A3, ALDH7A1, LPL, ACADSB, NT5E, TALDO1, MTAP, B3GAT3, COX6C, RBKS, GSTZ1, ACOT7, H6PD, SLC2A11, UQCRQ, PIGN, CPT1B, ACADS, ENPP1, GLA, COX7A2L, SLC38A5

Column: mmc5.xlsx-4_cNMF_Metabolic_Programs-Unnamed_2
Genes (200): NDUFB4, CLYBL, NUDT2, HMGCL, AK5, PIGP, UQCRB, SDHD, SLC16A7, NADSYN1, UGP2, GALT, PMM1, GPX4, ATP6V0E1, NDUFB10, COASY, NDUFB8, LDHB, NT5E, MTAP, HCST, HEXA, PYCR2, ACYP1, COXFA4, CYB5R1, GSTK1, PRDX2, PLA2G12A, PFKL, GGT7, PIGC, ATP6V1G1, UCP2, ISYNA1, SGSH, CES2, BCKDHB, COX6B1, NDUFV1, TRDMT1, GMPR2, TALDO1, AKR7A2, INPP4B, ATP6V1E2, NDUFB3, CS, MTHFS, GPX7, DGKA, NDUFS2, GNPDA1, MCCC1, SLCO3A1, ACADS, PIGM, NME4, AKR1B1, BTD, GAMT, SLC40A1, NAPRT, SCP2, HSD17B4, NME2, TMLHE, PTGES2, NDUFS4, NDUFS8, ACOT8, PLCG1, SLC12A7, ACADSB, KDSR, NDUFB11, GNPAT, EPHX2, HKDC1, UQCRH, UROS, TPK1, COX6C, CMPK1, RENBP, PGLS, HMOX2, SPCS1, COQ6, PPT1, DPM3, DNMT1, ECHDC2, NDUFB7, UQCR10, PECR, ALAD, B3GALT4, NDUFA1, ACSS2, ACYP2, ETFB, ACP1, IDH3B, ST6GAL1, DGKZ, DECR1, FDFT1, PLCD1, BCKDHA, DUT, IMPDH2, PIK3CD, GCNT4, PTDSS1, INPP4A, NDUFA10, ACSL6, AMPD3, CSGALNACT1, MPI, CAT, SLC25A6, NME6, ACAT1, PEPD, MDH2, PLCL1, SDHC, TKT, UQCR11, ATIC, EHMT2, PLCB2, MGAT4A, ADSL, NDUFB5, HSD17B8, NDUFB1, IMPDH1, LTA4H, NDUFA3, COX4I1, NMRK1, SLC27A5, DHRS4, MCEE, ACAA1, NDUFS7, ADHFE1, PPCS, DGUOK, TXN2, SLC7A6, COX7C, HIBADH, HADHA, LHPP, NDUFA11, ASAH1, ST6GALNAC1, MAN1B1, SLC2A11, BDH1, SMPD1, AKR1A1, PDE6B, ECH1, DAD1, CTSA, SUCLG1, ADH5, APRT, IDH3G, MGST3, DCK, UROD, NDUFA12, MAN2B1, ALDH6A1, COX7A2L, PNPLA4, LIPA, ESD, PPA2, DPYD, PGS1, PIK3R2, SRM, CA5B, SUCLG2, BCAT2, NDUFC1, NME3, COX5B, SULT1A1, HAGH, NDUFB9, MTR

Column: mmc5.xlsx-4_cNMF_Metabolic_Programs-Unnamed_3
Genes (200): GLCE, CSGALNACT2, BPGM, KMT2C, NT5C3A, SLC4A4, SLC2A1, SLC38A1, PHYH, ACHE, SLC6A8, PAFAH1B1, SLC19A1, MIA3, SLC38A2, SLCO4A1, DEGS1, DGKD, GPAT4, CDS2, OGDH, GCLC, PDE4B, LDHA, NANS, P4HA1, PAFAH1B2, CDS1, PYGM, PLCXD2, ABCA1, PTS, GALNT3, SLC30A1, GCH1, AGPAT4, ATP2B4, AMPD2, CA2, SLC1A4, HMGCS1, FASN, SLC7A1, OAT, B4GALT1, ATP2B1, GLA, ACSL3, PI4K2A, ST3GAL1, SLC16A1, MANBA, PGAP1, PIK3CG, CYP2F1, ST3GAL5, PIGA, SLC5A6, SLC36A4, SYNJ2, KDSR, ITPKB, CHKA, SLC19A2, FTH1, B3GNT5, ATP1B3, CERK, SOAT1, SLC25A4, RRM1, MGAT4A, ATP1B2, MTMR3, HS2ST1, SLC35D1, PLCB1, SLC20A1, ATP1A1, COX7B, NEU1, SC5D, ATP6V0C, PDE3B, UAP1, IDS, GOT1, AACS, IMPDH2, DCXR, EBP, OXCT1, NEU4, HMGCR, GLS, PLCD3, ATP8A1, TFRC, SLC3A2, ADSS2, SMPD4, SLC7A5, PRDX1, MGAT2, PNP, IDI1, GLUD1, GCLM, NDUFS5, ATP6V0D1, B3GNT2, SLC20A2, PDXK, PDE7A, ARG2, PFKFB3, GLUL, SPCS3, RBKS, GYG1, PGK1, SLC25A19, AMD1, GPAT3, HK2, MAN2A1, ATP6V1A, SLC9A1, PIK3C2A, COQ7, SLC2A13, PANK2, SLC22A4, ATP1B1, CTPS1, ADK, ACSL1, MTHFD2, CKB, SLC1A5, SOD1, CERT1, ATP6V1H, GBE1, ALG2, IPMK, PRPS1, SLC25A5, CHST7, B4GALT5, PIK3CB, AGPAT5, SLC25A3, IP6K1, SLC6A6, PIP4K2A, RRM2B, GFPT2, ODC1, HS6ST1, GALC, MTHFD1L, UPP1, NAMPT, ACSS1, PGD, SPHK1, DHCR7, PGM3, SLC2A3, MGAT5, PIK3R1, PDE4A, ENPP2, COQ2, SLC12A2, ELOVL5, DPM1, PANK3, PTGES3, CPT1A, SLC4A10, SETD7, CYP51A1, TXNRD1, CTH, MAT2A, SAT1, GALNT11, PDE4D, PDE8A, ELOVL4, ABCC1, SLC16A3, CHPT1, INPP5D, MVD, PISD, GFPT1, SCD

Column: mmc5.xlsx-4_cNMF_Metabolic_Programs-Unnamed_4
Genes (200): BPGM, PAOX, SLC25A20, CNP, DGKH, SLC15A4, SARDH, APOC2, GCNT1, HAGHL, SLC38A5, LIPC, DGKQ, SLC27A2, SLC20A1, FPGS, B3GNT2, INPPL1, ST3GAL5, AKR1B1, DPM2, PDE6D, APOC1, DNMT3B, NT5C, C1GALT1, ACSL4, BLVRA, ACAA2, HCST, ANAPC11, SCD5, MSMO1, PRDX3, CHSY1, ENTPD1, ADCY7, SLC25A11, ATP8A1, CHST12, DGKZ, SLC16A8, TST, SPTLC2, ATP1A3, ARSB, PLOD1, AGPAT2, ALG6, PGAM1, ATP2B4, TPI1, SLC25A22, GALNT11, PIK3R3, SLC35D2, NDUFB7, IP6K2, DNMT3A, AGPAT1, ACSL5, MVD, GYG1, TFRC, UGT8, ECI2, UQCR10, ST3GAL4, INPP5D, QPRT, NDUFB10, COX7A2, MPST, SPCS1, GGCT, IVD, TYMS, SLC25A1, PDE4D, ETNK1, ECHS1, SCLY, CPT1B, UEVLD, AK3, IDH2, GUK1, ACADM, RDH10, PIP4K2A, SLC27A3, PTGIS, COX5A, PLCG1, GPD2, UAP1L1, COMT, SLC25A15, ACOT7, PDE7A, NDUFB8, SLC2A8, NDUFS8, MOXD1, ATP6V0A2, INPP1, SLC25A12, ST6GALNAC3, HSD17B10, GAPDH, PIGF, GLS, NDUFS7, ETFA, B3GNT7, ELOVL6, RRM2, B3GAT3, GLDC, MGAT1, SEC11A, PLPP1, PIK3CG, PIP5K1B, SLC2A6, NDUFA7, CD38, CHST11, B3GAT1, PCBD1, NDUFA2, ATP10A, H6PD, ADA, ST8SIA1, PIK3CD, NDUFA13, DBI, PLCXD2, POMP, HMOX1, ACP5, NT5C3A, ADCY3, NDUFA11, BSG, GALNT2, MAN1A1, APOE, NME7, FUT8, SGPL1, COX6B1, NDUFA9, CHKB, SPCS3, NNT, COX8A, DGUOK, ATP6V1F, GALNT1, NAA10, NDUFS6, ABCD2, CMPK2, SPCS2, SQLE, G6PD, PRDX6, SLC35B2, GMDS, ETFB, PAFAH1B1, SLC38A2, ATP6V0B, PDE7B, MTMR2, NDUFB3, NDUFC2, AUH, ST6GALNAC6, GALNT6, LAP3, TCIRG1, B4GALT3, PLCG2, PIGS, SGMS1, FDPS, GALK1, DCTD, TYMP, ABAT, SLC7A5, MTHFD1, SLC4A2, VNN2, SCP2, GFUS, SLC6A3

Column: mmc5.xlsx-4_cNMF_Metabolic_Programs-Unnamed_5
Genes (200): OGDH, GGT1, SQLE, HS3ST1, RENBP, GGPS1, UQCRC1, MAT2B, AGPAT5, PRDX1, DMGDH, ABCC1, ATP6V1A, SARDH, SGPP2, NDUFA8, SLC16A1, GPX4, PDE7B, MTHFS, ATP6V0E1, HSD11B1, PMVK, SLC12A6, PMM1, ATP1B1, NAGK, TPP1, EHMT1, LAP3, A4GALT, NAPRT, RFK, SLC35A2, UGP2, ARSA, TYMP, UEVLD, INPP1, AK3, PSPH, SEC11A, PDE9A, MDH1, SLC4A2, PGS1, GLB1, PIGA, SHMT2, ATP6V1B2, SOD1, PECR, PCK2, SAT1, ACADVL, MGST2, PGAM1, PIP5K1B, PLCL1, PFKP, SLC29A1, AKR1A1, SEPHS2, ALDH9A1, CTSA, SLC27A2, IP6K1, PRDX3, HS3ST3B1, DLD, PFKL, RBKS, SETD7, NDUFV2, HADHB, NDUFC1, SLC16A10, ACP6, FUCA2, IP6K2, PTGES3, CHST2, DDOST, NUDT5, UGCG, TBXAS1, TFRC, ATP6V1D, ATP6V0A1, B4GALT3, SLC25A19, CHST3, ATP6V0D1, TPI1, PRDX2, P4HA2, GLUD1, CHST7, AHCYL1, GLUD2, SGMS1, SLC25A17, CPA5, SLC1A4, SLC52A2, UXS1, ACY1, CHPF, HIBCH, MAN1A2, MPST, GLRX, HS3ST3A1, MTHFD1, PDE4A, SPR, UCP2, SLC43A2, SLC28A3, AUH, SGSH, ADK, ACP5, CHKB, GBA1, PGAP1, GCNT1, ACSL1, NAMPT, FAH, SLC1A1, CHDH, ENO1, ASNS, ALDH3A2, CAT, NT5C3A, ACO2, CNP, CDIPT, GOT2, DGKI, UCP3, SUOX, PHEX, MAN2B1, PTGR3, ACP2, CYP7B1, ALG1, ATP6V1E1, ST6GALNAC6, SLC11A2, MTHFD2, BCAT1, NME3, PAPSS1, HMOX1, PLOD3, DPYSL2, GAPDH, ENTPD1, GLA, EPHX2, GK, CSGALNACT1, SGPP1, ACSL4, ELOVL5, SLCO4A1, DGKH, TXN, RDH10, HSD17B7, SLC3A2, CH25H, PFKFB3, GLRX2, CHST11, TST, SEC11C, MCCC2, DGKE, CANT1, HPRT1, SMS, SLC25A13, COX5A, PDHB, NAGA, ATP1A4, ACOX3, CBR3, PCBD1, ABAT, P4HA1, PKM, GPT2, SLC9A7, PIGX

Column: mmc5.xlsx-4_cNMF_Metabolic_Programs-Unnamed_6
Genes (200): LDHA, ANAPC11, PGK1, TKT, GSTM1, ADSL, COX6A1, NDUFB10, DECR1, GOT2, SLC19A1, NDUFA12, ITPA, PKM, HSD11B1, RFK, NDUFS8, COX7A2, DCXR, CINP, NDUFB1, UCP3, CYP27B1, SDHD, UQCRQ, DHODH, COX7A2L, SHMT2, G6PC3, CRLS1, DAD1, ATP6V0B, GPI, NDUFA5, PFAS, NDUFB4, GCSH, NDUFS3, SLC25A4, NME1, SRM, NDUFA13, AGMAT, UQCR11, NDUFB6, CPA5, ACY1, GNPNAT1, AKR1A1, PRDX1, UCK2, AK4, ALG3, MPO, TKTL1, DCTPP1, UQCRC2, GPX4, UQCR10, FPGS, PAICS, FASN, COX6C, UQCRFS1, SLC28A3, SLC25A5, COXFA4, NDUFA6, NDUFB5, ATP6V1F, TXN, NDUFA8, TPI1, UROS, MTHFD2L, DGAT2, NSDHL, NDUFC1, NDUFB7, LDHB, IMPDH2, UQCRC1, PNPLA4, SMS, PCBD1, ALDOA, NDUFA7, P4HB, ASMT, SLC27A5, PAFAH1B3, NDUFA9, AK2, GSTZ1, AHCY, APOC1, SLC25A3, NME2, IDH3A, PTPMT1, NDUFA3, HYAL3, NDUFB8, NDUFA1, BCAT2, PEMT, PRDX6, GAPDH, PMM2, NDUFA2, NAA10, SDHC, GCAT, GUK1, NDUFAB1, PMVK, FTL, GALE, NDUFB11, SEPHS2, ENO1, DCTD, ESD, QDPR, SLC38A5, SLC25A6, SEC11C, HK2, ODC1, MCAT, TXN2, PIK3R2, PDHA1, HSD17B10, SOD1, GLRX2, COX6B1, COX7B, GFUS, SDHB, DECR2, MECR, AFMID, NDUFB2, SUCLG1, SPCS1, NME4, ETFB, BCAT1, GGCT, ETFA, NDUFC2, DHRS4, PNPO, ALDH1B1, COX8A, NLN, NDUFS5, MTHFD1L, TALDO1, NDUFS7, PRDX2, PGAM1, GPX7, UQCRH, IMPDH1, APRT, NDUFB9, ACAT1, FAH, NDUFV2, PGLS, ECHS1, COX4I1, COQ3, DGUOK, COX7C, CYC1, POMP, SCARB1, PTGES2, SORD, PYCR1, MDH2, B4GALT2, COX5A, COX5B, NDUFB3, NDUFS6, ATIC, PSAT1, PPA1, DPM1, PDE6G, NDUFA11, PRDX3, ACP1, HMBS, SLC5A6, DBI

Column: mmc5.xlsx-4_cNMF_Metabolic_Programs-Unnamed_7
Genes (200): HSD17B4, PPCDC, NDUFS1, TBXAS1, DGKA, CBR3, SLC25A11, INPP5B, HPRT1, SLC19A1, PRDX3, RRM1, PGM2, ADH5, GMPPB, ANAPC11, ECI1, ASRGL1, DNMT3B, ACADM, FH, GMPS, PFKL, GPAT2, PPT1, DCXR, P4HB, DPYSL2, EBP, AKR1B1, UMPS, B4GALNT1, FADS2, NAGA, AK3, TPI1, PANK1, PAFAH1B3, SUV39H1, ALDH3A2, PANK4, ASNS, ST3GAL3, BLVRA, ALG10, GSS, ACADS, SLC20A1, PMM1, BCAT2, BDH1, DCK, CHST14, GUSB, CYB5R3, SUCLG1, SEPHS1, MBOAT2, SLC16A7, QPRT, NUDT5, TALDO1, HADH, DERA, NDUFV1, UCK1, ENO1, SMPD4, PIGU, IDH2, ST3GAL4, AMDHD2, COX8A, PHGDH, XYLB, GART, ACAT2, DHFR, DLST, GAPDH, SLC26A6, SLC4A7, SUV39H2, ACOT4, GBA1, ACADVL, PIGK, SLC25A1, PGD, ALG6, GPAA1, SLC27A3, SLC29A1, PRPS2, KMT5A, MTHFD2, PTGES3, ENO3, SLC36A4, UROD, RRM2, TCIRG1, SDHA, ACAD9, PPOX, ITPKA, COX5A, PRPS1, PNP, CTPS1, NT5C2, HEXB, SLC7A1, MDH1, GSTM1, CPT1A, GALK1, SLC16A1, PGAM1, CYC1, SYNJ2, MGST3, ALDH6A1, SHMT1, PCBD2, DTYMK, DEGS1, SLC1A5, PIGC, GLO1, CDS2, PGP, PSAT1, EHMT2, TXNRD1, SCD5, DHCR24, PANK2, ATP2B1, UQCRC1, TYMS, HS2ST1, ACAA2, SPCS3, ENO2, FDPS, COMTD1, SLC25A5, PAPSS1, NDUFA6, SUCLG2, HADHA, ACYP1, CNP, IMPA2, MMUT, COQ6, TST, UCK2, PCK2, SLC25A17, GPT2, PAICS, SQLE, ACAT1, FADS1, AKR7A2, DNMT1, TK1, ADK, PFKP, NNT, SLC27A2, FDFT1, GAMT, SHMT2, MOXD1, PMVK, GGH, SLC1A4, CPOX, GGCT, CMAS, DPAGT1, CRAT, SLC37A4, KHK, GSR, MTHFD1, DUT, ENTPD5, NAGK, SLC25A10, SUCLA2, PIGX, DPM2, ACOT7, HIRIP3, OXCT1, PPAT

Column: mmc6.xlsx-1_Tumor_CD8_Gene_Trajectory-Unnamed_2
Genes (877): LAYN, KLRB1, PERP, CLU, MAP4K4, HOXB2, GPR141, IFIT3, TPX2, MIDN, KLRC2, VCAM1, FN1, TRAF4, IFI44L, KLRG1, PATL2, ICOS, PMAIP1, TFRC, TRMO, ELL2, STOM, IL5RA, ZC3H12C, ACOT9, GOLGA8B, GIMAP1, CD200, ACP5, PLIN2, MCM3, MSI2, GIMAP7, HES4, MX2, MAD1L1, DSTN, OAS2, WDR74, RHOB, SMURF2, CHPT1, PHF1, ZNF683, PLXND1, PLK3, GNA15, TRIM44, SOCS1, RIN3, UBXN11, ZFAND2A, SLC2A8, COL1A2, LAIR2, IER3, ST3GAL1, LILRB1, TNFSF9, DSE, UBE2F, EIF4EBP1, SH3BGRL2, ASB2, SGK1, LANCL2, SPATA13, LDLRAD4, IRS2, GTPBP8, TNFSF13B, CD151, PTGER2, ANKRD28, NCF4, TOP2A, AQP3, RERE, WIPF3, PLXDC1, ZNF101, CD27, ZWINT, IFNG, SERPINH1, MX1, APOBEC3H, IL6ST, ZEB2, ARL4A, SMIM43, FKBP4, CWF19L2, PRSS21, IL18RAP, KLRK1, PMEPA1, HAVCR2, RUBCN, CTSD, AHSA1, AKAP5, CARS1, TNFSF10, TGFBR3, MTSS1, THBS1, TNFSF8, MID1IP1, FBXO32, SNAP47, GBP5, RBMS1, PHF19, SLC1A5, GPR137B, KLHL24, NINJ1, LPCAT1, HSPA6, EEIG1, GNB5, PCSK1N, SELL, RORA, IFRD1, MT1G, LMNB1, NELL2, WHAMM, ASCL2, PACSIN1, CD320, ZC3H12D, GNLY, MARCKSL1, CCR2, KIR2DL3, METRNL, CLSTN3, ITGAM, PIM2, SMARCD3, CH25H, CLNK, MLF1, BACH2, SERTAD3, MT1E, ABLIM1, NFKBIZ, CCR5, UBASH3B, CSNK1G2, NCK2, ADAM19, PDLIM1, CCL20, IFIT2, GPR18, LGALS3BP, NABP1, NFKBID, PDCD7, PHACTR2, GEM, SLAMF1, ETV1, NBAS, CD40LG, GRAMD1B, BATF, ASCC3, STMN1, MVB12B, NSMCE1, IFIT1, SIAH2, HLA-DQA2, VAV3, ZNRF1, CSF1, AHI1, PIK3R5, DUSP10, ARHGEF12, TNF, IGFLR1, CD200R1, PER1, AFAP1L2, ATF3, USP28, CD300A, GLIPR2, CXCR6, MSC, HIPK1, TSC22D2, CD9, SEC14L1, TSHZ2, CD101, PRKX, SPRY1, GFPT2, CCNA2, SLAMF6, BIRC5, NPC2, FXYD2, MXRA7, CDK6, CHD9, GADD45G, CDK1, ARHGEF7, JAZF1, CDC20, CAPG, KDM4C, CD70, IKZF2, FCER1G, UBE2C, IER5L, COL6A2, PLAUR, ETV7, TUBB2A, DAPK2, CCDC50, TUBA1C, NR4A1, NAF1, ZNF831, STAG3, SLFN11, GPR171, MAGEH1, NSG1, TNIP3, PTTG1, MARK2, TBC1D4, OSTM1, ERAP2, GZMK, HIBCH, CD5, ETV6, GALM, FRMD4B, MDK, MAST4, TIMP1, ODF2L, KLF10, BHLHE40, DOCK5, LYZ, GFOD1, SIPA1, MGAT4A, CDC25B, PLK1, RIC3, RUNX2, MATK, CEBPB, ITGAE, AREG, HMOX1, AOAH, CD38, STING1, GPR65, CMC1, FCRL6, TPRG1, XCL1, FURIN, H1-3, GNPTAB, PRKAR1B, GTSF1, TYMS, GPAT3, IGFBP4, CARD16, PPP1R35, TNFSF12, IER5, YPEL2, TNFRSF18, UXS1, NR4A3, OSBPL5, HEBP2, SMAD7, MYLIP, BAG3, ENOSF1, STAT1, SAMD3, YWHAH, FCRL3, IGFBP2, GSTM1, KLF2, STK26, FEZ1, MZB1, HTRA1, GLCCI1, TMIGD2, ABCB1, PIK3AP1, DUSP6, DBN1, TNFRSF9, ACSL3, SLC20A1, AHR, RTKN2, CKS2, GYG1, SYTL2, CCR6, DNPH1, EFHD2, TRPS1, TLE4, APP, LRRN3, CLIC3, FGL2, RHOC, CD55, PXN, RELB, SLC35E1, ATP9A, MS4A1, HIVEP2, IFIH1, FOXO1, NXPH4, CES1, CSF2, PAM, TIFA, NPW, PCNA, HOPX, SMCO4, CMSS1, TRIB2, NR1D2, SPINT2, ATP8B4, MYL6B, MT1F, ITGAD, SOX4, TBP, TOX, PELI1, PON2, FXYD7, ADGRG1, EGR1, SPP1, CRTAM, MKI67, TRAT1, DRC9, CTSB, CPA5, DEDD2, ITGA1, MAFF, NINJ2, MCM5, DDIT3, INPP5F, IL18R1, ATP10D, POLR1E, HEXIM1, CCDC97, CD160, SPTBN1, LYST, NFKB1, BACH1, PDLIM7, KIAA0040, AUTS2, ID3, SCML4, SATB1, CDHR3, PLEK, BEX4, KIR3DL2, POM121, CHN1, ANTKMT, APBA2, S100B, FCGR3A, GPR35, MAP3K8, MYG1, PRR5L, TTC38, CD79A, ZBTB7A, MAZ, LRRFIP2, CXCR5, MAML2, SPARC, PLS3, EPHA1, LYAR, DNAJB9, CCR7, ADRB2, SEMA4A, GK, STAG1, AKT1, XAF1, CPNE7, RCAN2, SMAP2, C1orf21, MAF, BCL2L11, CAMK1D, TOB1, PDE4A, KLRC1, BBC3, MYO1E, MAL, DENND2D, S1PR5, ERN1, LGALS3, DNAJA4, NME4, CCR4, NUSAP1, RASGRP2, PPP1R15B, CD226, PLPP1, TNFSF4, APLP2, RAB34, XCL2, EPB41, FOSL2, RBPJ, CKS1B, DUSP5, MRPL18, LIMS1, BCL9L, SESN1, SORBS3, TLE1, H1-10, CDKN3, ADAM28, HELLS, SH3YL1, HMGA1, ZFYVE28, IFNAR2, KCNA3, LGR6, HSH2D, TMEM14C, JAML, DAZAP1, IL12RB2, VCL, PARP12, GATA3, CDC14A, LDLRAP1, U2AF1, ZBTB20, ITGA5, STIM2, CXCL13, CEP120, CYB561, CENPW, SPRY2, CD244, RARA, ZBED2, LDOC1, P2RY8, UTS2, BPGM, CPQ, TMEM123, YBX3, PDE4DIP, SLC1A4, TNFRSF4, SMC4, MICAL2, PTMS, CCNB2, CYTH3, H1-5, SOCS3, LTB, CERK, EPHA4, PIK3IP1, PRSS23, ARHGAP26, PTPRM, PTPN13, MCM7, TPD52, TXK, PTPN6, YPEL3, ICAM2, MCOLN2, PRKD2, CD82, GSTM2, FLT3LG, COL1A1, BCL11B, UBR5, SQLE, CA5B, ZNF10, TYROBP, KIF20B, CTBP1, RAB37, INPP4B, H1-4, REC8, TK1, PLCB1, TBX21, CD81, MT1X, SLC16A3, ABHD17A, CAMK1, FBXO9, CADM1, ZBP1, THEM4, IFI6, NPC1, RGS13, PLSCR1, EI24, CENPM, BIK, GCSAM, TAGLN, MAP2K2, SACK1D, LYN, BLOC1S1, LSR, HLA-DRB5, PBXIP1, ANTXR2, CDKN2C, SH3BP5, SC5D, PASK, DPP4, AGFG1, PITPNC1, IL4I1, DUT, TCF7, TIMD4, RYR2, BCL2A1, EGR2, MGP, OAS1, HLA-DQA1, GPR174, MRPL23, LY9, SH3TC1, FOXP3, IFITM3, SYNGR1, TMEM106C, SPATS2L, RASD1, HLA-DQB1, KLRF1, GBP3, SYNM, CST3, TNFSF14, CHMP1B, PIM3, TMPO, PDLIM4, POMC, DOCK10, CD83, USP18, ZNF184, FKBP5, MLLT3, CTSH, TIPARP, GCHFR, FCMR, CDKN1A, LEF1, CBFA2T2, SESN3, S1PR4, NSMCE3, EOMES, RDH10, RAB9A, GNG4, ARL4D, HAPSTR1, CIMIP2B, MS4A6A, PDE7B, DTHD1, RASGEF1B, ATP1B1, PLEKHA1, HSPA2, PLCG2, RNASE1, GTF3C1, LAIR1, APOE, HERC5, HPGD, MED8, RAP2B, TSC22D1, IL2, RBM38, KDSR, CUL3, NCR1, INSIG1, KRT81, IL7R, DHFR, CD109, HSPA1A, POU2F2, IL9R, KLRD1, FAAH2, MYO9B, RALA, CPT1A, SFMBT2, CSGALNACT1, CISH, PLK2, SAMHD1, CDKN2A, ARIH1, MYC, CMTM8, TTC19, TTC14, THEMIS2, STMN3, SARDH, GPR25, ZNF80, OAS3, RASA3, GIMAP5, CENPF, RUNX1, IFITM10, IL2RA, NPDC1, SPON2, SIRPG, KDM6B, AIF1, ADK, ARRDC2, FOXP1, FAM3C, BCL3, PIP5K1B, BEX2, H2AC25, NEU1, TOX2, URI1, C1orf162, MAP1LC3A, TNS3, E2F3, TNFRSF25, PFKFB3, CHMP4A, ITPRIP, CAMK4, PHF12, NMB, CHI3L2, DKK3, GRK6, ZBTB16, ZMYND11, SLK, PROK2, STK38, CHORDC1, IGFBP7, TC2N, PIM1, GOLIM4, RBKS, SRGAP3, CCDC141, SENP7, BLK, CDIP1, PPP3R1, ID1, SLAMF7, MPST, PKIA, BANP, SLC25A4, SORL1, SNX9, UPP1, FGFBP2, EPSTI1, AGTRAP, FLOT1, NBL1, MYO7A, ANKRD37, LPAR6, SRM, TOM1, CDCA7, METTL8, PHLDA1, RSAD2, GLUL, ADAMTS6, NEBL, RILPL2, NUCB2, ARID5B, PLEKHA3, NLRP6, PTPRJ, DENND4A, TMEM171, MIB2, PBX4, SIK3, PPP1R14B, KLF3, ENC1, DNAJB4, HAPLN3, IFI44, UBE2S, KIR2DL4, PDE3B, CMPK2, GALNT1, MYBL1, SRRT, NCF1, IL4R, CTH, RGS16, IGFBP3, IL10, ENTPD1, CYRIA, KLRC3, GPR15, LIMA1, WARS1, TTN, FGR, MBNL2, NDFIP2, USP36, AGPAT5, GLRX, NAMPT, CAPN12, IFNGR1, JCHAIN, LMNA, CEBPD, GALNT2, MXD4, CPNE2, GPR155, GPR34, CTLA4, ASPM, RNPEPL1, KRT86, CTSA, CREBBP, JMY, PRDM1, BCL7C, PDE4D, CPOX, RRM2, GPR183, IRF4, TESC, LAT2, KLF13, KLRC4, TYMP, PDCD1, CFH, TSPAN13, GZMB, CD28, CD59, PRR7, TIAM1, H1-2, EPHB6, KRT18, GCNT1, NCR3, S1PR1, PTGDR, CX3CR1, ANK3, SDCCAG8, TCP1, TMEM204, RAB11FIP1, IFI27, H2AC6, PLAC8, HSPA1B, NAB1
